Gene lists read by software from the paper's tables and supplementary files (Rummagene). Names were converted to human gene symbols, whatever the organism studied; row order is not kept.

Genes (35): ADRB2, BTG1, CCDC13, DAB2, FARSB, GCNT2, GPR157, HIVEP3, IER5L, IFT54, IGFBP3, INO80D, KLF12, LONRF1, LYST, MAP2K6, MOB3B, PPARGC1A, PRKCE, SEMA3A, SLC23A2, SLC24A5, SMG6, SSX1, TIGD2, TMEM255A, TTC3, TULP4, UBE2I, WNT10A, WNT7B, ZBTB10, ZFP36L1, ZNF358, ZNF608
Column: abd1239.nxml--Nearest_gene
Caption: in 52 distinct genomic regions, 50 across the autosomes and 2 on chromosome X (**Table 1**)  Strongest associated SNPs from the 52 genomic regions independently associated with eye color in the European discovery cohort (N = 157,485).A full list of 115 independently associated SNPs from conditional analysis at these loci can be found in table ST1. SNPs with novel associations for eye color identified here are highlighted in bold. SNPs that were associated with other pigmentation traits, but not iris color, in previous studies are indicated by an asterisk (*). Chr is the chromosome for the given SNP, genome position (Pos) refer to the HG build 37, RS is the rsid for the given SNP, Freq is the allele frequency of the stated reference allele, Beta is the effect size for the stated reference allele, SE is the respective standard error for the beta, Alt allele is the alternative allele for the given SNP, and N is the sample size tested for the respective SNPGPR157HIVEP3*DTLLYSTPRKCEINO80DWNT10AFARSBTRAF3IP1CCDC13*MITFPPARGC1ANo geneTIGD2PDCD6, AHRR*SLC45A2DAB2ZNF608ADRB2*IRF4GCNT2TULP4IGFBP3SEMA3ALONRF1*AP3M2ZBTB10*TYRP1MOB3BIER5L*TPCN2*TYR*SOX5BTG1KLF12*DCTZFP36L1*SLC24A4*OCA2*HERC2SLC24A5UBE2ISMG6MAP2K6*TSPAN10ZNF358SLC23A2TTC3*SIK1WNT7BSSX1TMEM255A

Paper: PMC7946369
